Source: Rummagene, which extracts columns of genes from supplementary tables. Genes are given as human symbols even where the study used another organism, and not in the table's order.

Genes (753): ABCA1, ABCC3, ABHD11, ABLIM1, ACVR1, ADAM12, ADAM17, ADAP1, ADRB2, AGER, AGR2, AKAP12, AKR1B10, AKT1, AKT3, ALDH1A3, ALDH3B2, ALOX5, AMHR2, ANGPTL2, ANK2, ANK3, ANPEP, ANXA1, ANXA4, ANXA9, AP1M2, AP1S2, AQP3, AR, ARAP2, AREG, ARHGAP32, ARHGDIB, ARHGEF5, ASPN, ATM, ATP1B1, ATP2C2, AURKA, AXIN1, AXIN2, AXL, AZGP1, B3GNT3, BAG2, BCAS1, BCL2, BCL2L1, BGN, BICC1, BIK, BIRC2, BLNK, BMI1, BMP2, BMP4, BMP7, BNC2, BRAF, BSPRY, C1S, C1orf116, C1orf54, CA2, CALD1, CAMK1D, CAMK2N1, CAPN1, CAV1, CAVIN1, CBLC, CBR1, CCL2, CCL8, CCN1, CCN2, CCN5, CCN6, CD163, CD274, CD2AP, CD44, CD46, CD9, CDC50B, CDH1, CDH11, CDH13, CDH2, CDH3, CDK14, CDKN1B, CDKN2A, CDKN2C, CDS1, CDX2, CEACAM1, CEACAM5, CEACAM6, CEACAM7, CEP170, CHN1, CHRDL1, CLDN1, CLDN3, CLDN4, CLDN7, CLEC2B, CLIC4, CLU, CMTM8, CNKSR1, COL14A1, COL15A1, COL1A1, COL3A1, COL5A1, COL5A2, COL6A1, COL6A2, COL6A3, COL8A1, COL8A2, COLEC12, COMT, CORO2A, CRISPLD2, CRYAB, CRYBG1, CSF2RB, CSK, CSNK2B, CSRP2, CTBP1, CTNNB1, CTNNBIP1, CTNND1, CTSH, CTSK, CTSZ, CXADR, CXCL12, CXCL13, CXCL16, CXCL5, CXCR4, CYB561, CYP1B1, CYP4F3, DAB2, DAPK1, DCN, DDR2, DDX5, DENND2D, DENND5A, DEPP1, DHCR24, DLC1, DLX4, DNAJB6, DPT, DPYSL3, DSC2, DSE, DSG2, DSG3, DSP, DTX4, ECM2, ECT2, EDN1, EDNRA, EFEMP1, EFEMP2, EGF, EGFR, EGR1, EHF, EIF3I, EIF5A2, ELF3, ELF5, ELL3, ELMO3, EML1, EMP3, ENG, ENPP2, EPAS1, EPB41L4B, EPB41L5, EPCAM, EPHA1, EPN3, EPO, EPS8L1, EPS8L2, ERBB2, ERBB3, ERBIN, ERF, ERMP1, ESR1, ESRP1, ESRP2, ETV1, ETV4, EVI2A, EVPL, EXPH5, EZH2, EZR, F11R, F13A1, FA2H, FAM169A, FAM174B, FAP, FBLN1, FBLN5, FBN1, FBP1, FERMT2, FGF1, FGF2, FGFR1, FGFR2, FGFR3, FGL2, FHL1, FHL2, FLI1, FLRT2, FLT1, FN1, FOSL1, FOXA1, FOXC1, FOXM1, FOXQ1, FSCN1, FSCN2, FST, FSTL1, FUT2, FUT3, FXYD3, FXYD6, FYN, GAB2, GALE, GALNT10, GALNT3, GALNT7, GAS1, GATA3, GDF15, GEM, GEMIN2, GFPT2, GIMAP4, GIMAP6, GIPC2, GJA1, GJB3, GLIPR1, GLIPR2, GLRX, GLYR1, GMDS, GMNN, GNG11, GPM6B, GPRC5A, GPX2, GPX3, GRB7, GREM1, GRHL2, GRIN1, GSK3A, GSK3B, GSN, GUCY1B1, GZMK, HAS2, HBEGF, HDAC6, HDGF, HDHD3, HEG1, HES1, HGF, HIF1A, HMGA2, HMGB3, HMOX1, HNF4A, HNMT, HOXB9, HPGD, HPSE, HRAS, HS3ST3B1, HS6ST2, HSP90AA1, HSPA4, HSPB1, HSPB2, ICA1, ID1, ID2, IDH1, IDH2, IFFO1, IFI30, IGF1, IGF1R, IGFBP3, IGFBP5, IL10RA, IL18, IL1B, IL1R1, IL1RN, IL20RA, IL6R, ILK, INAVA, IRF6, ISLR, ITGA5, ITGA6, ITGB1, ITGB4, ITGB6, ITM2A, JAG1, JAG2, JAK2, JAM2, JAM3, JCAD, JUP, KCNH1, KCNJ8, KCNK1, KDM3A, KHDRBS1, KIT, KL, KLF4, KLF5, KLF6, KLF8, KLK10, KLK6, KLK7, KRAS, KRT15, KRT18, KRT19, KRT7, KRT8, L1CAM, LAD1, LAMA1, LAMA5, LATS1, LCN2, LEF1, LEP, LETMD1, LGALS1, LHFPL6, LIMA1, LIMS1, LLGL2, LOX, LOXL2, LOXL3, LRP6, LRRC1, LSR, LTBP1, LTBP2, LUM, LY75, LY96, LYPD3, MAF, MAFB, MAGED1, MALL, MANSC1, MAP1B, MAP2K1, MAP3K3, MAP3K4, MAP3K7, MAP7, MAPK1, MAPK13, MAPK14, MAPK3, MAPK7, MAPK8, MARVELD3, MBP, MCAM, MDK, MEOX2, MET, MFAP4, MGAT3, MGST2, MLPH, MME, MMP13, MMP14, MMP2, MMP3, MMP7, MMP9, MOXD1, MPDZ, MPZL2, MRTFA, MRTFB, MS4A4A, MS4A6A, MSANTD3, MSN, MST1R, MSX2, MTA1, MTA3, MTDH, MTOR, MTUS1, MUC1, MUC16, MUC2, MUC4, MXRA7, MYC, MYCN, MYH10, MYH14, MYL9, MYLK, MYO1D, MYO5C, MYO6, NAP1L3, NCSTN, NDRG1, NF1, NFIC, NFKB1, NHERF1, NID2, NOG, NOTCH1, NOTCH2, NQO1, NR2F1, NR3C1, NRP1, NRP2, NUAK1, NUMB, OAS1, OCLN, OLFML2B, OLFML3, OVOL2, PAG1, PAK1, PALM2AKAP2, PARD3, PARP1, PAX2, PCMT1, PCOLCE, PDE4A, PDGFB, PDGFC, PDPN, PDZRN3, PERP, PGCKA1, PHLDA1, PHLDA2, PIK3CA, PIN1, PKP2, PKP3, PLAT, PLAUR, PLEKHO1, PLLP, PLN, PLPP2, PLPP3, PLS1, PLXNB1, PLXNB2, PLXNC1, PLXND1, PMP22, POF1B, POGLUT2, POPDC3, POSTN, POU5F1, PPARG, PPFIBP2, PPL, PRDX1, PRKCA, PRKCE, PROM1, PRR15L, PRR5, PRRG4, PRSS8, PSCA, PTEN, PTGDS, PTGER2, PTGIS, PTGS2, PTHLH, PTK2, PTK6, PTN, PTPN14, PTPRC, PTPRF, PTPRZ1, PTX3, PYCARD, QKI, RAB11FIP1, RAB20, RAB25, RABGAP1L, RAC1, RAF1, RAPGEF5, RAPGEFL1, RARRES2, RBM47, RDX, RECK, RGCC, RGS2, RGS3, RGS4, RHOA, RHOD, RNF111, RNF128, ROCK1, ROCK2, ROR2, RUNX1T1, RUNX3, S100A14, S100A4, S100P, SACS, SAMSN1, SCEL, SCNN1A, SCRIB, SDC1, SDC2, SDC4, SEMA3E, SEMA4C, SEMA7A, SERINC5, SERPINB1, SERPINE1, SERPINE2, SERPINF1, SERPING1, SFN, SFRP1, SFRP4, SFTPC, SH2B3, SH2D3A, SH3YL1, SHANK2, SHH, SIM2, SIX1, SLC16A5, SLC22A4, SLC27A2, SLC2A3, SLC35A3, SLC37A1, SLC39A6, SLC44A4, SLC67A1, SLC7A5, SLIT2, SLPI, SMAD2, SMAD3, SMAD4, SMAD7, SMAD9, SMPDL3B, SNAI1, SNAI2, SNW1, SOAT1, SOBP, SON, SORD, SORL1, SOX9, SP1, SPAG1, SPARC, SPARCL1, SPDEF, SPINT1, SPINT2, SPOCK1, SPP1, SPRR2B, SRC, SRF, SRGN, SRPX, SSH3, ST14, ST6GALNAC2, STAP2, STAT3, STAT5A, STAT5B, STK11, STON1-GTF2A1L, STYK1, SULF1, SYK, SYNE1, SYNGR2, SYNM, SYT11, TAB1, TACSTD2, TAGLN, TBX2, TBX20, TBX3, TCF21, TCF3, TCF4, TCF7, TEAD1, TFCP2, TFF1, TFF3, TFPI, TGFA, TGFB1, TGFB1I1, TGFB2, TGFB3, TGFBR1, TGFBR3, TGM2, THBD, TIAM1, TIMP1, TJP2, TJP3, TM4SF5, TMC5, TMC6, TMPRSS2, TMPRSS4, TNC, TNFAIP6, TNFSF13, TNS1, TOB1, TOM1L1, TOX3, TP53, TP63, TP73, TPD52, TPD52L1, TPM1, TPM2, TRPC1, TRPM4, TRPS1, TSPAN1, TSPAN13, TSPAN15, TSPAN8, TTC39A, TUBA1A, TUBB6, TUFT1, TWIST1, UCHL1, VAMP8, VAV3, VCAM1, VCAN, VDR, VEGFA, VGLL1, VIM, VSIG4, VSNL1, VTN, VWCE, WIPF1, WNT1, WNT3A, WNT5A, WNT6, WT1, WWTR1, XBP1, YAP1, YBX1, YWHAZ, YY1, ZBTB33, ZCCHC24, ZEB1, ZEB2, ZFPM2, ZFYVE9, ZHX2, ZNF165, ZNF217, ZYX
Column: pone.0156839.s005.xlsx-Sheet6-Unnamed_1

Genes (579): ABCA3, ABCA6, ABHD5, ABL1, ABR, ACBD3, ACP2, ACTG1, ACTN1, ACTN4, ACTR1B, ADAMTSL3, ADH7, ADNP2, ADSL, AGPAT5, AK1, AKAP1, AKR1A1, AKR1C3, ALAD, ALDH1A1, ALDOC, ALOX5AP, AMFR, ANKRD26, ANXA3, ANXA5, AP1G1, AP1S2, AP2A2, ARFGAP1, ARFGAP3, ARHGEF2, ARL13B, ARL6IP1, ARL8A, ATG2A, ATP2C1, ATP5IF1, ATP6V1G1, ATP8B1, ATPAF2, ATXN7L3, B3GALT2, B3GNT3, BAALC, BASP1, BHLHE40, BRAP, BRSK1, BSX, C1orf35, C2orf42, C2orf68, CALU, CAPZB, CASP8AP2, CAV1, CAV2, CBX7, CBY3, CCDC102A, CCDC85C, CCL27, CCNDBP1, CD276, CD79A, CDC42SE2, CDCA3, CDH2, CDK17, CDS1, CDT1, CEBPA, CENPQ, CEP120, CEP170, CFAP68, CFP, CGGBP1, CHKB, CHST11, CHSY1, CHSY3, CIB2, CKAP4, CLIC4, CNNM3, COL16A1, COL1A2, COL4A1, COL4A3, COL6A3, COL7A1, COQ6, COTL1, COX10, CREB3L1, CREB3L2, CRELD2, CRYGC, CSF2, CSNK1G2, CSRP1, CSTPP1, CTNNAL1, CTSF, CTSS, CTSW, CTXN1, CXCR2, CYB5A, CYFIP1, CYP3A7, CYTH1, DCAF6, DCTN4, DDB1, DDIT4L, DEPDC7, DHODH, DHRS13, DHRS7, DLGAP4, DMP1, DNAJB6, DNAJB9, DNAJC3, DNMT3A, DOCK4, DPY19L4, DPYSL3, DUSP10, DUSP28, DYNLT3, E2F8, EBPL, ECE1, EFEMP2, EGR2, EIF2AK3, EIF3B, EIF4EBP3, ELK3, ELMOD2, EMB, EMP1, ENDOD1, ENOPH1, ENPP1, ENTPD5, EPC2, EPHB2, EPHX2, EPS8L3, ERAP1, ERCC2, ERFE, ERMP1, ERRFI1, ETV6, EXOSC8, EZR, FABP2, FABP7, FADS1, FAM171A1, FAM76A, FANCL, FASN, FBLIM1, FHOD3, FIGN, FLNA, FMNL3, FN1, FRMD6, FYN, GADD45A, GCLC, GCNT2, GGPS1, GLE1, GLIPR1, GLIPR2, GNAO1, GNB4, GNG11, GNG5, GOLGA3, GOLGA5, GORASP2, GOSR2, GPLD1, GPR19, GPRC5A, GPX1, GRHPR, GRTP1, GSN, GTF3A, GUCA2B, H2AC6, H2BC5, H4C1, H4C11, H4C16, H4C3, H4C6, HAPSTR1, HAS2, HDLBP, HELZ2, HK2, HMGB2, HPX, HSPA5, HTR1D, IDH3A, IFNAR2, IFT43, IGFBP7, IGSF11, IL11, IL33R, IMP3, IMP4, INAVA, INHBA, INTS6L, IREB2, IRF1, IRX1, IRX3, ISOC2, ITFG2, ITGA4, ITGA5, ITGB5, JAG2, JCAD, JKAMP, JMJD1C, KCNA1, KCNK13, KDELR3, KDM6B, KLF11, KLF13, KLF5, KLF9, KLHDC2, KLHL28, LAMP1, LAMP2, LECT2, LGALS2, LGALS4, LIG1, LIMD2, LIMS2, LMAN1, LMCD1, LRP12, LRRC1, LRRC32, LRRC8C, LRRC8E, MACO1, MAFB, MAGED2, MAN2A2, MAP1A, MAP1LC3A, MAP1LC3B, MAP3K1, MAP4, MAP7D1, MAPK11, MAPKAPK2, MARCKSL1, MARVELD3, MCFD2, MCRIP1, MED10, MET, METTL14, MEX3C, MFAP3, MFAP5, MICAL2, MICALL1, MKX, MLXIP, MMP10, MMP12, MMP16, MMP2, MORF4L1, MRAS, MRPL45, MRPS18B, MRPS5, MRPS7, MRS2, MSH6, MSRB3, MTSS2, MXD3, MYO10, NALF2, NAT10, NAV2, NBEA, NBEAL1, NCAPG2, NCK2, NCS1, NDUFA5, NEDD9, NFATC1, NFYC, NGEF, NKAIN1, NKAIN2, NOTCH2, NOTCH4, NR3C2, NRP2, NT5DC2, NT5E, NUCKS1, NUDT22, NUMBL, NUP210, NUP42, OCLN, OMP, ORMDL1, OS9, OSBPL9, OXCT1, OXSR1, P4HB, PACS1, PADI1, PAIP2B, PALS1, PARP3, PCDH11X, PCOLCE2, PDCD4, PDE4DIP, PDLIM7, PDXK, PGM3, PHAF1, PHYHD1, PHYKPL, PICALM, PIEZO1, PIH1D1, PIMREG, PIP4K2A, PKMYT1, PLA2G5, PLEKHA7, PLEKHH1, PLEKHO1, PLP1, PLPBP, PLPP5, PLS1, PMCH, POGLUT1, POLG2, POLQ, PPL, PPM1L, PPP2R5D, PPT2, PRAF2, PRDX2, PRRC1, PSENEN, PSME2, PTBP3, PTPN11, PTPRE, PTPRF, RAB11FIP4, RAB31, RAB33B, RAB34, RAB5B, RAB6A, RABGAP1L, RABGGTA, RAD51C, RAD54B, RAD54L2, RAI1, RALB, RASAL2, RBM15, RBMS1, RBPMS2, RCN1, RFC5, RHOB, RHOQ, RHPN2, RNF150, RNF19A, RNF19B, RNF34, RNF4, RPP38, RPRD1B, RPS24, RRAD, RREB1, RTN4, S100A3, S1PR2, S1PR3, SACK1E, SBDS, SCRIB, SEC22B, SEC23IP, SEC31A, SEC61A1, SEC63, SEMA3E, SEPSECS, SERINC1, SERPINF1, SERPING1, SERPINH1, SGMS1, SGO1, SGSM2, SH2D3C, SH3BP5, SH3GLB1, SH3KBP1, SHROOM2, SIRT5, SIX5, SLC20A1, SLC25A42, SLC37A4, SLC38A6, SLC39A13, SLC39A2, SLC67A2, SLCO5A1, SLFN14, SMAD1, SMAD7, SMAP1, SMARCD3, SMC1A, SMC3, SMURF2, SNAI1, SNAP23, SNED1, SNX15, SNX16, SNX9, SPARC, SPHK1, SPINT2, SPIRE2, SPNS2, SPOP, SPRR1A, SPSB1, SQSTM1, STAC3, STAT3, STRBP, STX12, STX5, STX8, SULT1C2, SULT2B1, SUN2, SYNJ2, SYVN1, TAGLN, TBC1D1, TBCD, TCFL5, TCIM, TEC, TFAP4, TGFA, TGFB1, TGFB3, TIMP1, TJP1, TKT, TLR2, TM6SF2, TMED3, TMEFF2, TMEM119, TMEM140, TMEM161B, TMEM71, TMF1, TNC, TNFAIP3, TNS1, TOP2A, TP53INP2, TPD52L1, TPD52L2, TPRN, TRIB1, TRIM26, TRIO, TRIP10, TRIP11, TRPC4AP, TRPM6, TRPV3, TSPAN17, TST, TTC32, TTC39C, TUBA1A, TULP3, TUSC3, TWSG1, UAP1, UBA1, UBD, UBR7, UBTD1, UCK1, UIMC1, URGCP, USO1, USP43, VAMP7, VARS2, VEGFC, VEZF1, WBP1, WDR1, WDR19, WDR45, WDR54, WDR7, WDR90, WEE1, WFDC1, WIPF1, WIPI1, XPC, YIPF5, YKT6, YPEL5, ZBTB20, ZBTB24, ZC3H12A, ZEB2, ZFAND2A, ZMIZ1, ZNF267, ZNF358, ZNF623, ZNF703, ZYX
Column: pone.0156839.s004.xlsx-sheet1-Human
Caption: 579 genes up-regulated/down-regulated in 31 mouse and 74 human EMT-induction samples were summarized in **S4 Table**  579 genes identified in current analysis.579 genes which had significant expression changes in human samples and their homologues had significant changes in mouse samples were listed with official symbol, ensemble gene ID, p-values and averages. The official symbol, ensemble gene ID, p-values and averages of their homologues in mouse samples were also listed.(XLSX)  Click here for additional data file

Genes (558): ABCA3, ABCA6, ABHD5, ABL1, ABR, ACBD3, ACP2, ACTG1, ACTN1, ACTN4, ACTR1B, ADAMTSL3, ADH7, ADNP2, AGPAT5, AK1, AKAP1, AKR1A1, AKR1C3, ALAD, ALDH1A1, ALDOC, ALOX5AP, AMFR, ANKHD1, ANKRD26, ANXA3, ANXA5, AP1G1, AP1S2, AP2A2, ARFGAP1, ARHGEF2, ARL13B, ARL6IP1, ARL8A, ATG2A, ATP2C1, ATP5IF1, ATP6V1G1, ATP8B1, ATPAF2, ATXN7L3, B3GALT2, B3GNT3, BAALC, BASP1, BHLHE40, BRAP, BRSK1, BSX, C1orf35, C2orf42, C2orf68, CALU, CAPZB, CASP8AP2, CAV1, CAV2, CBX7, CBY3, CCDC102A, CCDC85C, CCL27, CCNDBP1, CD276, CD79A, CDC42SE2, CDCA3, CDH2, CDK17, CDS1, CDT1, CENPQ, CEP120, CEP170, CFAP68, CFP, CGGBP1, CHKB, CHST11, CHSY1, CHSY3, CIB2, CKAP4, CLIC4, CNNM3, COL16A1, COL1A2, COL4A1, COL4A3, COL6A3, COL7A1, COQ6, COTL1, COX10, CREB3L1, CREB3L2, CRELD2, CRYGC, CSF2, CSNK1G2, CSRP1, CSTPP1, CTNNAL1, CTSF, CTSS, CTSW, CTXN1, CXCR2, CYB5A, CYP3A7, CYTH1, DCAF6, DCTN4, DDB1, DDIT4L, DEPDC7, DHODH, DHRS13, DHRS7, DLGAP4, DMP1, DNAJB6, DNAJB9, DNAJC3, DNMT3A, DOCK4, DPY19L4, DPYSL3, DUSP10, DUSP28, DYNLT3, E2F8, EBPL, ECE1, EFEMP2, EGR2, EIF2AK3, EIF3B, ELK3, ELMOD2, EMB, EMP1, ENDOD1, ENOPH1, ENPP1, ENTPD5, EPC2, EPHB2, EPHX2, EPS8L3, ERAP1, ERCC2, ERFE, ERMP1, ERRFI1, ETV6, EXOSC8, EZR, FABP2, FABP7, FADS1, FAM171A1, FAM76A, FANCL, FASN, FBLIM1, FHOD3, FIGN, FLNA, FMNL3, FN1, FRMD6, FYN, GADD45A, GCLC, GCNT2, GGPS1, GLE1, GLIPR1, GLIPR2, GNAO1, GNB4, GNG11, GNG5, GOLGA3, GOLGA5, GORASP2, GOSR2, GPLD1, GPR19, GPRC5A, GRHPR, GRTP1, GSN, GTF3A, GUCA2B, H2AC6, H2BC5, HAPSTR1, HAS2, HDLBP, HELZ2, HK2, HMGB2, HPX, HSPA5, HTR1D, IDH3A, IFNAR2, IFT43, IGFBP7, IGSF11, IL11, IL33R, IMP3, IMP4, INAVA, INHBA, INO80B, INTS6L, IREB2, IRF1, IRX1, IRX3, ISOC2, ITFG2, ITGA4, ITGA5, ITGB5, JAG2, JCAD, JKAMP, JMJD1C, KCNA1, KCNK13, KDELR3, KDM6B, KLF11, KLF13, KLF5, KLF9, KLHDC2, KLHL28, LAMP1, LAMP2, LECT2, LGALS2, LGALS4, LIG1, LIMD2, LIMS2, LMAN1, LMCD1, LRP12, LRRC1, LRRC32, LRRC8C, LRRC8E, MACO1, MAFB, MAGED2, MAN2A2, MAP1A, MAP1LC3A, MAP1LC3B, MAP3K1, MAP4, MAP7D1, MAPK11, MAPKAPK2, MARCKSL1, MARVELD3, MCFD2, MCRIP1, MED10, MET, METTL14, MEX3C, MFAP3, MFAP5, MICAL2, MICALL1, MKX, MLXIP, MMP10, MMP16, MMP2, MORF4L1, MRAS, MRPS5, MRPS7, MRS2, MSH6, MSRB3, MTSS2, MXD3, MYO10, NALF2, NAT10, NAV2, NBEA, NBEAL1, NCAPG2, NCK2, NCS1, NDUFA5, NEDD9, NFATC1, NFYC, NGEF, NKAIN1, NKAIN2, NOTCH2, NR3C2, NRP2, NT5DC2, NT5E, NUCKS1, NUDT22, NUMBL, NUP210, NUP42, OCLN, OMP, ORMDL1, OS9, OSBPL9, OXCT1, OXSR1, P4HB, PACS1, PADI1, PAIP2B, PALS1, PARP3, PCDH11X, PCOLCE2, PDCD4, PDE4DIP, PDLIM7, PDXK, PGM3, PHAF1, PHYHD1, PHYKPL, PICALM, PIEZO1, PIH1D1, PIMREG, PIP4K2A, PKMYT1, PLA2G5, PLEKHA7, PLEKHH1, PLEKHO1, PLP1, PLPBP, PLPP5, PLS1, PMCH, POGLUT1, POLQ, PPL, PPM1L, PPP2R5D, PRDX2, PRRC1, PSENEN, PSME2, PTBP3, PTPN11, PTPRE, PTPRF, RAB11FIP4, RAB31, RAB33B, RAB34, RAB5B, RAB6A, RABGAP1L, RABGGTA, RAD51C, RAD54B, RAD54L2, RAI1, RALB, RASAL2, RBM15, RBMS1, RBPMS2, RCN1, RFC5, RHOB, RHOQ, RHPN2, RNF150, RNF19A, RNF19B, RNF34, RNF4, RPP38, RPRD1B, RPS24, RRAD, RREB1, RTN4, S100A3, S1PR3, SACK1E, SBDS, SCRIB, SEC23IP, SEC31A, SEC61A1, SEC63, SEMA3E, SEPSECS, SERINC1, SERPINF1, SERPING1, SERPINH1, SGMS1, SGO1, SGSM2, SH2D3C, SH3BP5, SH3GLB1, SH3KBP1, SHROOM2, SIRT5, SIX5, SLC20A1, SLC25A42, SLC37A4, SLC38A6, SLC39A13, SLC39A2, SLC67A2, SLCO5A1, SLFN14, SMAD1, SMAD7, SMAP1, SMARCD3, SMC1A, SMC3, SMURF2, SNAI1, SNAP23, SNED1, SNX15, SNX16, SNX9, SPARC, SPHK1, SPINT2, SPIRE2, SPNS2, SPOP, SPRR1A, SPSB1, SQSTM1, STAC3, STAT3, STRBP, STX12, STX5, STX8, SULT1C2, SULT2B1, SUN2, SYNJ2, SYVN1, TAGLN, TBC1D1, TBCD, TCFL5, TCIM, TEC, TFAP4, TGFA, TGFB1, TGFB3, TIMP1, TJP1, TKT, TLR2, TM6SF2, TMED3, TMEFF2, TMEM119, TMEM140, TMEM161B, TMEM71, TMF1, TNC, TNFAIP3, TNS1, TOP2A, TP53INP2, TPD52L1, TPD52L2, TPRN, TRIB1, TRIO, TRIP10, TRIP11, TRPC4AP, TRPM6, TRPV3, TSPAN17, TST, TTC32, TTC39C, TUBA1A, TULP3, TUSC3, TWSG1, UAP1, UBA1, UBR7, UBTD1, UCK1, UIMC1, URGCP, USO1, USP43, VAMP7, VARS2, VEGFC, VEZF1, WDR1, WDR19, WDR45, WDR54, WDR7, WDR90, WEE1, WFDC1, WIPF1, WIPI1, XPC, YIPF5, YKT6, YPEL5, ZBTB20, ZBTB24, ZC3H12A, ZEB2, ZFAND2A, ZMIZ1, ZNF267, ZNF358, ZNF623, ZNF703, ZYX
Column: pone.0156839.s004.xlsx-sheet1-Unnamed_2

Paper: PMC4892621 (part 2 of 2)
